Paper: PMC3888766
Gene lists read by software from the paper's tables and supplementary files (Rummagene). Names were converted to human gene symbols, whatever the organism studied; row order is not kept.

Column: MI2013-450950.nxml--Cytokine
Caption: number and the primer sequences for all genes examined by qPCR are shown in **Table 1**  Primer sequences of the reference genes and genes of interestGAPDHACTBYWHAZRPL13AIL-6IL-8ENA-78TNFαMCP-1PAPP-ARANTES
Genes (10): CXCL5, PAPPA, RPL13A, GAPDH, CCL2, TNF, IL6, YWHAZ, CCL5, ACTB
